Source: Rummagene, which extracts columns of genes from supplementary tables. Genes are given as human symbols even where the study used another organism, and not in the table's order.

Genes (232): PRICKLE3, GLA, ZRSR2, MSL3, CD99L2, PUDP, SYAP1, MED14, PLS3, SLC9A6, HCCS, SMIM10, SMC1A, AIFM1, TFE3, TCEAL4, CLCN4, KLHL15, CD99, FUNDC1, GYG2, ARMCX5, BEX2, PABIR2, ACOT9, APEX2, TSR2, KIF4A, RP2, LAMP2, HDX, NDUFB11, STK26, IGSF1, HS6ST2, ATG4A, SLC9A7, SMIM10L2A, STARD8, ASMTL, EIF1AX, GPR143, MAOB, TMEM47, AMOT, PDK3, APOO, PHKA2, RTL8A, PDHA1, CCDC120, SMARCA1, ATRX, GPC3, RTL8B, ALG13, TIMM17B, FANCB, TSC22D3, IRS4, THOC2, BEX4, FAM3A, POLA1, ARSD, PRPS2, GPM6B, SH3KBP1, MID1IP1, MTM1, PLP2, APLN, NKAP, TMSB4X, CDK16, PCDH11X, MAGEH1, UBQLN2, ZCCHC12, GRPR, RPGR, MTMR1, RAB39B, SMS, TSPYL2, NXT2, RBM41, UTP14A, XIAP, WDR44, CAPN6, CHRDL1, FHL1, COL4A5, CXorf38, KLHL13, TXLNG, CLCN5, PRPS1, FLNA, GK, DOCK11, KCNE5, ZNF280C, ZIC3, CNKSR2, CDX4, PCYT1B, GRIPAP1, MAP7D3, MSN, FAM199X, DIAPH2, SRPX, CCDC160, CASK, TCEAL8, EMD, MORF4L2, MPP1, UBL4A, GEMIN8, EOLA2, CSTF2, EIF2S3, BEX3, PQBP1, ATP6AP2, L1CAM, NAP1L3, PORCN, CUL4B, JADE3, LAGE3, HMGN5, DHRSX, TCEAL1, RAB9A, KLHL4, MAGEE1, RPS4X, FAAH2, RBMX2, UBA1, RAP2C, PRRG3, AKAP17A, PIM2, ELK1, HSD17B10, NHS, BCAP31, TMEM187, PHKA1, ENOX2, OTUD5, TCEAL3, FGF13, PSMD10, CHM, HPRT1, ZDHHC9, TCEAL7, SLC25A43, ACSL4, PIGA, PJA1, PHF6, LPAR4, CLTRN, TBL1X, CTPS2, TCEAL9, RENBP, PLP1, ATP11C, AMMECR1, KDM5C, UBE2A, MMGT1, MOSPD2, RADX, USP11, SLC35A2, OCRL, PIR, TMEM164, TAB3, RNF113A, NONO, INTS6L, DDX3X, NUP62CL, PRDX4, MID1, IL13RA1, PRKX, RBBP7, EDA, CDKL5, SAT1, OFD1, LRCH2, SLC25A14, SCML2, ARHGEF6, GPC4, FAM50A, NBDY, PNPLA4, GPKOW, MOSPD1, AP1S2, RPS6KA3, BCORL1, TIMP1, BRWD3, COL4A6, MCTS1, KDM6A, CHST7, SLC25A5, PLCXD1, SLC16A2, SH3BGRL, STAG2, GLUD2, MAGED2, C1GALT1C1, TRAPPC2, SPIN4, GNL3L
Column: mmc4.xls-significant_x_transcripts-Gene_ID
Caption: RNA and protein, as compared to the high XIST population (Figures 3A and 3B; **Table S3**)  Table S3. Significantly increased X-linked gene products, related to Figure 3X-linked proteins and transcripts that are significantly increased in expression within the Low XIST population

Genes (153): IDH3G, UBE2A, MECP2, TXLNG, GEMIN8, NKAP, MAGED4, MSL3, ZBTB33, USP9X, TRO, MAP7D2, WDR45, ACOT9, TBL1X, RAB39B, ERCC6L, GPC3, PRPS2, MID1, ATRX, EIF1AX, FHL1, EMD, MTM1, HPRT1, ACSL4, NKRF, CUL4B, NAP1L2, TSC22D3, SYAP1, MAGED1, PDK3, ATP6AP1, PJA1, MAP7D3, CTPS2, SMARCA1, FLNA, PGK1, SCML2, PGRMC1, KIF4A, NHS, POLA1, TCEAL8, HCFC1, ZBED1, STK26, KDM6A, ATP11C, UBL4A, AMMECR1, FGD1, MORF4L2, FAM199X, ZNF280C, SLC25A5, VAMP7, LRCH2, DLG3, PCYT1B, CASK, CD99, OCRL, ABCB7, F8A1, UTP14A, ARMCX2, HSD17B10, ALG13, CNKSR2, REPS2, RPL36A, ZMYM3, RENBP, ZIC3, GPC4, KDM5C, SHROOM2, DDX3X, SMS, OFD1, SLC9A7, CDK16, KLHL4, MMGT1, TIMM17B, MCTS1, ATP6AP2, BRCC3, CCDC120, MPP1, SH3KBP1, GLA, LAS1L, PRPS1, MOSPD1, DIAPH2, C1GALT1C1, GPRASP2, NSDHL, MAOA, SLC25A6, RP2, VBP1, NAP1L3, PIR, UBA1, DOCK11, RBMX2, TIMP1, BGN, AKAP17A, STAG2, PIM2, ARMCX1, L1CAM, GRPR, RNF113A, PSMD10, FTSJ1, APOO, CSTF2, XIAP, PHF6, PLS3, USP11, IGSF1, TCEAL3, PNPLA4, TMSB4X, SMC1A, MSN, FAM120C, HCCS, PRDX4, NHSL2, TFE3, WDR44, GSPT2, CAPN6, RAP2C, RBBP7, NXT2, HTATSF1, RAB9A, DCX, AIFM1, ASB9, ASMTL, MOSPD2
Column: mmc4.xls-significant_x_proteins-Gene_names

Paper: PMC8097692
